Paper: PMC12165082
Gene lists read by software from the paper's tables and supplementary files (Rummagene). Names were converted to human gene symbols, whatever the organism studied; row order is not kept.

Column: ADVS-12-2416921-s003.pdf-6-Cell_cluster_No
Genes (8): C9 C7 C5 C12orf57 C3 C4A C6 C2

Column: ADVS-12-2416921-s003.pdf-7-C7
Genes (6): C7 C2 C6 C4A C5 C3
